Paper: PMC12336087
Gene lists read by software from the paper's tables and supplementary files (Rummagene). Names were converted to human gene symbols, whatever the organism studied; row order is not kept.

Column: 10753_2024_Article_2232.nxml-Table_2-Genes
Genes (15): GAPDH, HDLBP, CBX8, VIM, PINX1, KDM6B, NUP214, RCC2, POLB, EHD4, NFAT5, PLD1, NLRP3, PAFAH1B3, RNF213
